Paper: PMC3411445
Source: Rummagene, which extracts columns of genes from supplementary tables. Genes are given as human symbols even where the study used another organism, and not in the table's order.

Column: 1297-9716-43-25-S6.xls-Sheet1-Gene_Symbol
Caption: differentially expressed genes that could be mapped to molecules in the Ingenuity® Knowledge Base **6**  Additional file 6 Table S6Gene ontology (GO) categories identified using IPA at the 6 h time point post-infection. The top ranking GO categories identified by IPA are listed according to P-values  Click here for file
Genes (646): NEDD4, STEAP1, RASGRP1, IFNAR2, BAHD1, VAPB, PLA2G12A, EMP3, RANBP9, NUB1, DIP2C, INSIG1, NSD3, LY9, SIDT2, TMEM17, USP9X, REPS2, SNAP25, BFAR, ARHGAP45, TMEM144, EIF6, PRNP, EPB41L1, DRC10, CXCL13, CA8, IL1RN, HVCN1, CCL20, SCARA5, BRAP, TNPO1, KHDRBS1, TRIM21, TNKS2, CD40, MYO9B, IGFLR1, MAN1C1, CXCL16, SERPINB6, CD47, CTNNBIP1, NIPA2, FCHSD2, GPX3, NPEPPS, WWC2, KDM4B, CD37, EEF2K, CD38, USF1, PSEN2, NFE2, VPS39, INPP5D, FDX1, MAGEH1, TOR1AIP1, TCEAL1, TRAF6, ALCAM, CASP4, CLEC4E, FSCN1, RRAGD, LIMD2, IFI35, CALM3, P2RY13, PPP2R3C, YY1, BIN1, PASK, TPD52L2, OGFR, NINJ1, ATOSB, KLC1, USP12, AGTRAP, SHPK, SH3D19, GIT1, SLC37A1, ANKRD22, SDC4, CHCHD5, CD83, AAMP, DAPP1, SRD5A3, FMNL3, ASCL2, XDH, TMEM45B, UBE2H, IL15, CFLAR, AKR1A1, CDK11A, DNAJB2, FBXO33, CA12, ATP1B1, SON, BRI3, WWP1, FLT3LG, WNK1, AQP9, BCAS4, CCDC80, TXNL1, STK17A, ACAT2, PLBD1, CEP350, TBC1D14, MOCS3, TCOF1, KTN1, GLUL, SLC35E3, CCDC88A, COL13A1, EPAS1, RASSF4, ANXA4, STT3B, TMEM140, LYN, IL2RG, MAPRE2, PRPSAP2, STOM, GDPD1, FAM234A, DNAJC5, BCL2A1, TFCP2, FNBP1, NUPR1, HMGXB3, CD55, PSTPIP2, CREBL2, CTSH, RBPMS, OCIAD2, FKBP4, RANBP6, ATP6V1A, USP22, EML4, BATF, TG, SLC2A8, CPEB4, CCDC97, NIBAN1, MYO1G, TRAF3, BLNK, IL1R1, CCL22, CDADC1, PGAM5, AGFG2, POLK, VPS4B, ARHGEF11, APOBEC3A, CD80, SEMA6A, MAD2L2, FIP1L1, ILF2, TRIM6, MMP14, PTPN1, MICAL2, SMARCA4, NRP2, NLRX1, UPB1, ASPA, ST7, MADCAM1, TTYH1, SOD2, OGFRL1, CRLF3, AOAH, SSBP3, IFT52, AGMAT, VCL, TSPO, USP38, KLHL24, MAT2B, TBC1D9, CLCN3, QPCTL, CD33, SLC2A6, BCL3, RRAS, CYLD, GTF2H2, MT2A, NPRL2, SULT2A1, RELB, CNTFR, NPL, SLC46A2, TNIP1, PEX5, STT3A, HIPK1, IRF5, TGFBR2, FBXO7, AP3B1, GAB1, NCF1, BCAT2, SIK3, PNKD, RECQL, RETN, PRKCD, AP1B1, MMP19, KLHL8, PLEKHG1, TXNRD1, ARHGEF6, TFRC, WDR54, CCL4, MBOAT1, PLSCR4, TRIM38, MTHFD2, RPS6KA3, KPNA3, LRRC36, ACBD6, UGDH, EIF2AK4, TRIP10, TAP1, RGL1, ORC3, SLTM, DUSP16, RHOBTB2, TMEM106C, CTSZ, BAIAP2, PIK3CD, TP53I11, ACVRL1, SLAMF8, TKT, ECE1, APOA4, MCOLN2, DIXDC1, PLPBP, IL1B, ANXA11, BCAM, PML, SLC1A4, RASSF2, AP4S1, RNF13, SPIRE2, CALCOCO2, ACSL1, CA5B, PSMB10, CPQ, OPTN, MYBPH, SDHAF2, NMI, CASP1, LXN, RAB27A, TRAF7, ALDH1A1, MOB3B, PRDX1, APCDD1, SEC22B, PRKACB, XPOT, CLN3, GUF1, ARL2BP, ACTG2, HSD11B1, AREG, ARFGAP3, FYCO1, UBR5, PLTP, TCF7L2, HDAC6, SLC6A6, ANKRD29, PEX11B, MYB, NCOA1, PSMA3, TBC1D20, GYPC, RALBP1, COQ8A, HEBP2, CBR3, PRPSAP1, CD2AP, SLC39A2, KLF5, HIVEP2, EPS8, CEP43, NFKB1, GMPR2, GK, FSTL3, SREBF1, SMPD3, CD48, PRICKLE3, STXBP5, CD72, STX4, STAR, RAB35, CDK16, PLA2G15, CCL5, VDAC3, BTK, PIP4K2A, USP15, S100A9, F5, PRKAR1A, SESN1, ARF5, RHBDD1, CCL3, ST3GAL5, SF3A3, RAB5B, TACC1, STARD7, NECTIN2, TRA2A, PPP1CC, USP8, PTPN11, UQCRB, BIRC3, PTGS2, TNFAIP6, RIPK2, MPRIP, ELMO2, COQ10A, SRI, ZNRF1, DICER1, NPEPL1, RIPK1, DEF6, SERPINB1, FGR, SMAD3, CEBPD, DENND3, ABHD2, NFKB2, ZNF106, PHF3, KMT5C, STX12, LMTK1, PDE4B, PFKFB1, OSBPL1A, STEAP3, DNTT, JPH1, ABCC5, IFI16, TTLL4, PDXK, RNF19A, NMB, CEBPB, SLC46A3, PIK3R5, APOBEC3B, VAV1, SRSF6, PRPF40B, RANBP3, HERC2, ARG2, SQSTM1, ARMC2, PACC1, EEF1E1, RPA1, MYLK, FGFRL1, EEF1A1, DENND5A, SCAMP5, CDK5RAP1, TESK1, NRDC, LZTFL1, MTHFD1L, TSPAN13, PSEN1, MPC1, MITD1, ACTN1, SLC13A3, PTX3, SNX2, MARCKSL1, TMEM134, IRF2, RILPL2, SLC10A3, LGR4, PDPN, HAUS4, PECAM1, ANAPC7, MYO10, IRF1, IFIH1, RHOC, PLPP3, SH2D3C, WIPI1, TRIM37, GNAO1, ZFYVE21, CCR1, TNF, SLC40A1, HCRTR1, USP7, NFKBIB, GPSM2, CHI3L1, TPCN1, RBM43, TBC1D2B, GRAP, TP53, SLC11A2, ARHGAP26, RSPRY1, PMEPA1, SRXN1, RAB12, STXBP6, PLEKHA5, TDP1, EBI3, PSME2, MEAF6, GPAM, FYN, CLDN1, PUM3, SBNO2, GTF2E1, CYP2U1, MOCOS, S1PR2, SLC29A1, CDCA7, HIF1A, CDC42EP4, PLXNC1, ANKRD33, MMACHC, ACBD5, GBP5, NDUFS1, DNPEP, IKBKE, SNN, NR3C1, HYOU1, SNX10, GCLC, PCP4L1, GRK5, SP140, CTDNEP1, SLC26A11, CLCN7, PLD1, NOS2, INPPL1, RHOU, SVBP, CYB5B, HPSE, SLC25A19, XTBD1, STAT1, STK24, ITGAV, IPCEF1, TMBIM1, ZMIZ2, SMYD4, FAS, CTSO, EGLN2, MGAT4A, MCUR1, MVD, HCK, DENND10, FAIM, SLC7A6OS, ARMCX6, ATP6V1C1, POLB, TM9SF4, TMBIM4, TBC1D8, AGO2, EFHD2, DNAJC13, LOXL4, TLR3, GRB2, GFM1, PACSIN2, SLAMF7, SINHCAF, GNG5, PRELID3A, YTHDF1, BCL9L, WSB2, CFB, SPIRE1, DENR, PSMB9, NFAT5, PRKAR2B, UACA, TMEM106A, RWDD4, MEMO1, BAG2, CLIC4, ZMYND15, SELP, S100A8, FZD1, MTMR4, OXR1, GJB2, GPT2, IAH1, CSTF2, KIT, TAP2, FADS2, BID, WNK2, TFPI2, E2F1, CD82, STAT3, PROCR, SEC24D, AKT1, ANXA3, ABCA3, GNAI3, NQO2, RETREG2, PCMTD2, TIMP1, CLN8, AFTPH, GGTA1, TAPBPL, PTPN22, TMED4, RAB8B, TRAF1, VMP1, GTF3C1, CXCL8, SUMO3, CXCL2, MRM1, CAB39, EXOSC6, ACSL5, STK26, LPAR5, PSME1, LIX1L, PARP11, GSAP, LEPROTL1, MRPL42, ACER3, TNFSF13B, IGSF6, STAT5A, MRPL4, DDB2, ITSN1, PREX1, ENDOG, USP33, PYROXD1, CLEC6A

Column: 1297-9716-43-25-S3.xls-Sheet1-Gene_Symbol
Caption: mapped to molecules in the Ingenuity® Knowledge Base was 841 from a total of 12**3**  Additional file 3 Table S3Gene ontology (GO) categories identified using IPA at the 2 h time point post-infection. The top ranking GO categories identified by IPA are listed according to P-values  Click here for file
Genes (701): FOS, LDAF1, TXNL1, SNX11, IER5, BHLHE40, RASSF1, ZBTB10, ZNF768, TRIM11, RELB, FAIM, MBLAC2, DOK2, LMTK1, POLI, CD83, NFATC3, CAPN15, IER3, DRC10, NUB1, TBC1D9, CDR2, ANKRD12, NFKB1, ARG2, PIK3IP1, MBLAC1, ZMYM6, TSPAN13, ZNRF1, P2RY13, FAM107B, UBE2W, RPS6KA1, GEM, GPR65, PELO, STARD13, CDK11A, PTX3, CASP6, ZNF398, NOL3, KLHL21, TOR3A, CXXC5, IRF9, NSMCE4A, KDM5B, CBX8, TIMM22, KLHL18, MSL1, KNOP1, SLC11A2, POLK, RALGDS, PLEK, TRIM41, NMB, RASA2, ANKRD33B, CAPN7, PEX5, SEC14L1, LRRC57, CHD8, TRAF6, RIC8A, ZNF623, RBM7, PLEKHA2, SLC2A6, DDX21, SPHK1, F3, SUZ12, DHX16, MAFK, CFLAR, CD72, TBC1D2B, TRIP10, OSBPL2, CDC42EP3, TRAF3, RALBP1, CDK17, GCH1, EEF1AKMT1, ACBD5, CIPC, PELI1, EBI3, TIAL1, PHLDA1, TNIP1, RAB3A, RND1, HEXIM2, RASGEF1B, TRAF1, FPGT, DNAAF2, SOD2, SESN2, ZNF572, FBXO22, VPS18, FANCE, CITED2, WRAP53, DENR, CSF3, MEPCE, YY1, ZNF688, XBP1, ZNF276, IL1RN, FES, ORC6, BLZF1, PPCS, PLEKHO2, UTP23, UBAP1, IPO7, PNMA1, SLC25A25, BTBD6, INPP1, RGS19, FHL3, TENT4A, NAP1L5, CH25H, SERPINB1, KAT7, HSF2, KLC1, SNX10, DCP1B, TRUB2, ARID1A, OTUD4, ITPRIPL1, WTAP, DPH3, MRM1, HYAL2, IL1R1, VASP, CEP85, PDCD7, FGR, NUFIP1, TFRC, MGAT2, VPS26C, NAXD, CEBPA, CEMIP2, EIF2S2, CHD1, CXCL16, ADNP, ELAC1, AP5S1, SPSB1, VPS39, SLAMF1, FICD, IL10, MTHFR, RSPH3, RAPGEF3, RAB9A, DUSP16, PTBP1, POLB, DUSP1, SLC7A6OS, POGK, PANK3, ATOSB, RSBN1, SMAP2, BAG3, TFEB, PWWP2A, DIDO1, JMJD6, PALB2, TLNRD1, TLR2, SLC48A1, SETD5, FUCA1, CYP26A1, TWF2, IL12B, SINHCAF, BYSL, SLC35C1, PSRC1, FOXK2, OXSM, LGR4, IRF1, SCYL3, NRROS, TEX10, UBE2J1, CCR1, MADCAM1, ZBED5, ZNF582, KLHL12, IL1B, CEBPD, SPEN, HYOU1, TMEM107, STAT5A, KLHL8, VEGFA, EGLN2, RAP2B, MFAP1, CLDN4, TTLL4, RHBDD2, MAPK6, MSC, RWDD4, NR1D1, SPTY2D1, TNRC18, ZNF710, ZBTB38, CUL1, PLEKHF1, FSCN1, BLOC1S4, TIMELESS, NFKBIB, CCL5, CTCF, UPB1, CEP78, TM4SF1, RGS20, FSTL3, UBE2O, NPEPPS, MEMO1, SPSB2, RGS1, GJA1, ABRAXAS2, GFM1, NAA30, COX19, AEBP2, DYRK1B, C1GALT1, SPON1, NFATC1, TBC1D24, USP12, IL17D, CSTF2, MKNK1, CYTH4, LMNA, CD58, PRDM1, SEPHS2, POP7, CXCL3, CENATAC, SEMA6B, ATF2, TESK1, GTF2E1, PTPN1, SNAP23, CASP4, ZNF142, HYAL1, SLC39A2, AIMP2, RNF25, PNRC1, PDS5A, ERRFI1, C2CD2L, RNF31, JUNB, KLF6, ILKAP, LIMD2, IRF2BP2, NCF1, RYBP, GPR155, MCM2, IFNAR2, CCM2, GSPT2, SLC7A5, ZNF180, AP1S1, NRBF2, PLK3, TRIM32, SIN3A, EIF5, LINS1, GNAS, BATF, KLF13, COL13A1, KCTD11, RRAS2, YRDC, ARID5A, PIGH, MAP2K4, DDIT4, SIRT7, MAFF, FLYWCH2, SLAMF7, DUSP7, TMEM86A, LIN37, NOS2, MAP2K3, SLC25A38, TOR1A, DENND5A, GRK2, ASCL2, DDX1, KLF5, FMNL3, RCL1, TRIB1, EDN1, ZMYND8, PDE4B, ITGAV, PAN2, IPMK, PHAX, APPBP2, PPP1CC, NR3C1, GRSF1, DLC1, POP4, ITPKC, ARHGEF2, SYAP1, CCL3, TAF11, PAK1IP1, ZFP36, IL1A, TNF, CLEC4E, BCL2A1, ARRDC2, RBM43, ICAM1, RND3, TNRC6A, CCL20, PYROXD1, BID, PPRC1, PAQR8, EPC1, P2RY1, IFRD1, SIRT1, RBM18, KPNA3, PLK2, COG8, SORBS3, BCL10, SDC4, FBXL8, KTN1, TRIB3, ZKSCAN5, TARS2, RIPK2, ATP13A1, PSEN1, TUBB2A, RASSF7, RSPRY1, NUP43, INO80E, TMEM219, SAMSN1, EIF4ENIF1, PYGO2, TSPAN14, TSFM, BTG2, CDC42EP4, RBM38, CRCP, DEDD, ZMIZ2, PLEKHF2, RSBN1L, CNOT9, TAMALIN, RILPL2, MTHFD2, TENT5B, JAG1, SETD2, AKAP8, NOCT, SGSH, NEU3, PAPOLG, MARS2, ZSCAN26, FNTB, MAP3K8, KCNIP2, PIM1, TRAF7, TOB1, ZNF79, TNFAIP6, SLC25A19, NFYA, ORAI1, PATZ1, EXOSC1, CDC26, ORAI3, LYSMD1, NCK1, GEMIN4, IQCC, MRPL41, ENC1, SRI, TSC22D3, HPS6, SGK1, PHF23, MAT2A, MDM2, NGDN, CCNYL1, RNF2, SKIL, HDAC5, TMEM79, TMEM184C, MBIP, LAMTOR2, NFKBID, TRIM35, POLD4, TAB2, RHOB, OPTN, XKR8, RFK, CXCR4, ITGA5, ZNF48, POLR2E, ZBTB9, UBTD1, NUPR1, SLC46A2, THAP3, CDCA4, ERBIN, RFX5, RRN3, SNRNP27, MAP3K14, STARD4, GIMAP6, LOXL4, TUFT1, ACTN2, CFB, PTGS2, IL15, LPAR5, CD40, ELF2, GYPC, PURA, ZNF350, PEX7, SUGP2, ZFYVE1, TUT1, CREB1, DOK1, POLR1B, TBCC, TMEM88, BIRC3, PSTPIP2, SPHK2, CD33, EXOSC5, ZNF384, FBXO6, UTP15, HEBP2, SNAI1, ADORA2B, RNF113A, RGMB, PPP1R3B, TOP3A, PRKCD, TP53RK, THAP9, ARHGAP5, AASDH, RGL2, THAP11, DIXDC1, NFKBIE, LEMD2, PIK3R1, KCNJ2, MARCKSL1, SPRY2, SAFB2, LSM10, TIFA, SDAD1, NAB2, FBXL3, BTG3, TBC1D2, RGS10, INTS6, MOB3C, DAGLB, KDM2A, ORC4, SIRT6, MAPK14, SUPV3L1, TRIM68, KMT2E, AXIN2, NFKB2, ZC3H12A, EIF6, N4BP1, LRRC36, MRPL51, TSEN54, RHOC, FOSL1, ZFAND2A, EPS15L1, ZBTB18, MED1, CA5B, CCL4, CXCL8, PTGER4, CASC3, CCL2, JUP, ADRB2, HDHD3, IL6, PHF13, ZNF444, SREBF1, TCFL5, MLYCD, BCL3, GTF2B, CLDN1, SNN, CDC42SE1, NR4A1, SPRY4, TANK, TFPI2, HAUS8, PRPF40B, EXOSC6, OGT, SUCLA2, BTG1, VPS37B, ARMC7, TARBP1, CCDC51, ZSCAN16, FBRS, TK2, BAZ1A, BET1L, RSRC2, WDR54, DVL2, ECT2, ZNF181, MFSD2A, RPRD1A, FAHD1, DMTF1, NFKBIA, IFFO1, CCL8, MVD, SEC22B, HEXIM1, KCNN4, ZNF524, GNAI3, SAMD9, TFCP2, NFKBIZ, GRPEL2, RAB35, GPX3, LTBR, MDK, CXCL2, RNF19A, RGS2, RASSF5, UTP11, GPANK1, INTS3, HCK, LIN7B, ATP1A1, FBXL14, INSIG1, VCL, CPEB2, TBC1D23, ZNF354A, SLC25A33, ZNF329, KLHL26, YEATS2, CWF19L1, BDKRB2, WDR81, CNBP, MEN1, NUDT18, PLEKHO1, TMEM39A, SPRED1, TYW2, HINFP, RCAN1, ZC3H8, CDC37L1, PARP11, RASSF2, ARL4C, SLC4A8, RPUSD2, JUN, PCP4L1, PRR3, NUP155, TPD52L2, RNF19B, LNX2, LIG4, SQSTM1, CDK12, CEBPG, PPP1R3D, STAM2, DAPP1

Column: 1297-9716-43-25-S9.xls-Sheet1-Gene_Symbol
Caption: time point. Although we analysed the list of 78 differentially expressed genes using IPA (5**9**)  Additional file 9 Table S9Gene ontology (GO) categories identified using IPA at the 24 h time point post-infection. The top ranking GO categories identified by IPA are listed according to P-values  Click here for file
Genes (52): CHI3L1, CD180, VPS26A, CLEC2D, GLB1L, MAGED2, PRCP, CSDE1, GSAP, LCMT1, IL2RG, ABCA3, NCF1, PLAC8, APRT, PSME1, PFKFB1, C1R, AOAH, PLBD1, NMI, XDH, ACTG2, CBR1, ALDH1A1, IKBKE, ASGR2, PARP8, MPP1, LIN7C, SORD, CFB, TCF7L2, CLEC4E, PLTP, C3, PSMB10, CLDN1, IGSF6, YWHAZ, MADCAM1, GNG11, TMEM106A, MYO5C, SLC46A3, NMB, ANXA3, SLAMF8, CD40, CD84, GRAMD1C, LY86

Column: 1297-9716-43-25.nxml--Gene_symbol
Caption: between the infected and non-infected control MDM at each time point post-infection for the CD40IL**1**  Comparison of fold-changes in gene expression in the infected MDM relative to the non-infected control MDM based on microarray and real time qRT-PCR resultsMicroarray dataAREGBCCL4CCL5CCL20CD40CFBCXCL2IL1BIL6IL15IRF1NFKB2PIK3IP1SPRY2TNF
Genes (15): IRF1, CCL20, CFB, IL15, IL6, TNF, CCL5, NFKB2, CCL4, CXCL2, CD40, AREG, IL1B, SPRY2, PIK3IP1
